Paper: PMC8948425
Gene lists read by software from the paper's tables and supplementary files (Rummagene). Names were converted to human gene symbols, whatever the organism studied; row order is not kept.

Column: Table_1.xlsx-Figure_6-Gene_Name
Caption: The original contributions presented in the study are included in the article/**Supplementary Material**  Click here for additional data file
Genes (127): GBP2 FYB1 PSMA6 URM1 LXN ETV1 PCLAF RBM3 FGF1 CP MKNK1 FTL MVP CNEP1R1 ATG4B HIPK1 HPX SLC20A1 DERL1 S100A13 LIPA TSC22D3 PSMA3 SLC4A11 LHPP AHSG HUS1 MT1A AOC2 LCP1 HBA1 APOA1 CLK2 TIA1 ZNF593 TMTC3 PSMB3 A2M BUB1 LPXN FPGS TDO2 FBLN1 NAA10 ITIH2 ZNF706 SLC39A3 ISG15 ALG5 APOD MT2A SMYD3 CFAP100 HNRNPAB GLRX H2AC20 TF DPY19L1 GIT1 FGG ANKRD9 ANKRD10 ANXA1 TCAF2 CKS2 PATJ PTPN13 NAA15 TNRC6A LTF OAS3 LRP2 PSMB2 SMTN GUCD1 SLC7A1 NAV3 IFIT1 LAMTOR5 APOH ENO2 PPIC SERPINA3 H1-0 RBM15B RBM4B IFIT3 MLXIP SH3BGRL3 CCDC88C CAPS C3 CLK1 S100A2 NEDD4 PSMB11 PARP4 NOVA2 AMBP MMP24OS NRM S100A3 PTGES TMA7 GUSB CKB CYBC1 C2orf69 METTL21A SH2B3 PSMB6 YBX3 POM121C TMEM106C CTSB WDR89 MICB FOSL1 ZBTB4 ALB PPT2 PUS7L PSMB4 TUBGCP5 EMP2 TFAP2C GC
